Gene lists read by software from the paper's tables and supplementary files (Rummagene). Names were converted to human gene symbols, whatever the organism studied; row order is not kept.

Genes (5): CPAP, NFYB, OGT, PIKFYVE, PRP4K
Column: 12885_2015_Article_1880.nxml--Gene_Symbol
Caption: low TIL samples of the luminal intrinsic subtypes, with mutation status as single factor (**1**)  Differentially expressed probe-sets between CHEK2a1100delC and BRCAX breast cancersNCRNA00201CENPJOGTPRPF4BPIKFYVENFYB

Genes (113): ACAP1, ARHGAP15, ARHGAP25, ARHGAP30, ARHGAP9, CCL5, CCR2, CCR7, CD2, CD247, CD27, CD28, CD38, CD3D, CD3E, CD3G, CD40, CD48, CD52, CD53, CD6, CD79A, CD86, CD8A, CLEC2D, CORO1A, CSF2RB, CST7, CYBB, DOCK11, DOCK2, DOK2, EVI2B, F5, FCRL3, FCRL5, FYB1, GIMAP4, GIMAP5, GIMAP6, GIMAP7, GPR171, GPR18, GPSM3, GZMK, HCLS1, HCST, ICOS, IFFO1, IKZF1, IL10RA, IL16, IL2RB, IL2RG, IL7R, INPP5D, IRF4, ITGA4, ITK, ITM2C, KLHL6, KLRD1, KLRK1, LAX1, LCK, LCP2, LILRB1, LPXN, LST1, LY9, MAL, MFNG, MPEG1, MS4A1, MS4A6A, NCF4, NCKAP1L, NCOR2, NLRC3, P2RY8, PAG1, PARVG, PAX5, PIK3CD, PLAC8, PLEK, PRKCB, PRKCQ, PTPRC, PTPRCAP, PVRIG, RIPOR2, SASH3, SELL, SELPLG, SH2D1A, SIRPG, SIT1, SLAMF1, SLAMF6, STAT4, STK10, TARP, TBC1D10C, TBX21, TCL1A, THEMIS2, TIGIT, TNFRSF4, TRAF3IP3, TRAT1, VAMP5, XCL1
Column: 12885_2015_1880_MOESM1_ESM.xlsx-list_of_probesets-Unnamed_1

Paper: PMC4640207
